Paper: PMC11758604
Gene lists read by software from the paper's tables and supplementary files (Rummagene). Names were converted to human gene symbols, whatever the organism studied; row order is not kept.

Column: animals-15-00155.nxml-Table_6-Chromosome_Number
Genes (16): ABCG8, ACADSB, CA1, CA13, CA2, CA3, CFAP69, CRYM, ELP3, GDF6, GSDME, LYN, SCARA5, SPTLC1, UGGT1, ZP2

Column: animals-15-00155.nxml-Table_7-Gene
Genes (5): ABCG5, ACADSB, CRYM, OSBPL3, ZP2
